Paper: PMC11130701
Gene lists read by software from the paper's tables and supplementary files (Rummagene). Names were converted to human gene symbols, whatever the organism studied; row order is not kept.

Column: main.nxml-Table_2-Gene_name
Genes (11): BATF, PRDM11, TRPM2, RHOH, IL2RA, AIM2, GPR132, TNFSF8, MGAT5B, FFAR2, IL10

Column: mmc3.xlsx-consensus_network-source
Genes (77): STAT4, FRMPD2, SLAMF7, C11orf16, MYBPH, BATF, CLEC4A, KLRD1, CD72, SLC15A2, IL5RA, FCGR2A, IL2RA, IL10, TREML2, IFI27, PRF1, C3AR1, HOXA5, ADGRF5, CD160, TMEM212, TRPM2, MS4A4A, FFAR2, KIAA2012, IL1R2, SLC2A5, GPR171, IL18RAP, AQP9, IL1R1, GNA15, CTLA4, AIM2, PRDM11, CD48, MS4A1, CD79A, KIAA0408, OSM, VNN1, TEK, RXFP1, CLEC4D, BLK, CHRM1, LGALS2, RHOH, IL2RB, GLIPR1, CXCR6, TNIP3, IL24, AQP4, TNFSF8, MZB1, MPO, LMNTD1, CD209, FCRLA, BDKRB1, EVI2A, FCMR, CD5L, HHLA2, PNOC, TMEM150B, CCL22, ATP6V0D2, MGAT5B, IL1B, IL1RN, FCRL6, CLNK, GPR84, VWA3A

Column: mmc3.xlsx-consensus_network-target
Genes (73): PNOC, MS4A4A, IL1B, ADGRF5, EVPLL, SLC15A2, MYBPH, IL1RN, TNFRSF13B, TMEM212, RXFP1, SPATA12, TIFAB, FRMPD2, FCRL6, IL18RAP, CNR2, SLC2A5, GLIPR1, KLRD1, CD247, SFN, BPI, FCMR, IL24, GJD3, TEK, CD72, IL10, CLEC4A, COL28A1, GPR84, AIM2, VWA3A, BATF, IL2RA, KIAA0408, FCRLA, CCL22, S100A8, CD79A, PRR5L, FFAR2, STAT4, IL13, CD48, CXCR6, FCGR2A, CLEC5A, C11orf16, MZB1, TRPM2, IL1R2, CTLA4, GPR132, AQP9, GPR171, VNN1, TMEM150B, TNFAIP6, IFI27, TNFSF8, CHRM1, MGAT5B, EVI2A, KIAA2012, RHOH, AQP4, CD160, NNMT, PRF1, TREML2, C3AR1

Column: mmc4.xlsx-sheet1-gene; mmc5.xlsx-consNetInfoRNAMeth-genes
Genes (94): KLRD1, CLEC4D, LMNTD1, NNMT, TREML2, HOXA5, MYBPH, KIAA2012, BLK, CLEC5A, FCMR, PNOC, TMEM212, RHOH, GPR84, CD5L, CXCR6, GNA15, OSM, IL13, TIFAB, IL24, AQP4, CD48, AIM2, TNFAIP6, CD72, GPR171, SLC15A2, AQP9, GPR132, FFAR2, TRPM2, CTLA4, ADGRF5, S100A8, GJD3, CD247, TMEM150B, IL2RA, SLC2A5, IL10, CLNK, TEK, IL18RAP, CNR2, FCRL6, CD209, CD160, LGALS2, ATP6V0D2, FCGR2A, IL1R2, BPI, STAT4, MS4A4A, C3AR1, EVPLL, IL1R1, PRR5L, GLIPR1, CD79A, VNN1, COL28A1, CHRM1, IL5RA, VWA3A, HHLA2, EVI2A, BATF, IL1B, PRF1, SPATA12, MGAT5B, TNFRSF13B, CCL22, MZB1, MPO, TNFSF8, TNIP3, FRMPD2, MS4A1, SLAMF7, SFN, IFI27, CLEC4A, C11orf16, BDKRB1, IL1RN, RXFP1, PRDM11, FCRLA, IL2RB, KIAA0408

Column: mmc4.xlsx--gene
Genes (85): MPO, ADGRF5, FCRL6, SLC2A5, CD48, C11orf16, IL1RN, VWA3A, CCL22, FCMR, NNMT, RXFP1, LMNTD1, CD160, MYBPH, TMEM150B, C3AR1, GLIPR1, OSM, IL5RA, BPI, SPATA12, STAT4, IL2RA, IL10, TREML2, CXCR6, BLK, TIFAB, FRMPD2, GPR132, BDKRB1, COL28A1, RHOH, AQP4, TEK, IL2RB, CD72, IL1R2, EVI2A, MS4A4A, CLNK, CNR2, IL18RAP, IL24, TNFAIP6, TMEM212, SFN, TRPM2, S100A8, CD247, CD209, BATF, FCGR2A, PRF1, CLEC4A, KIAA0408, CTLA4, MZB1, ATP6V0D2, SLC15A2, CHRM1, GPR171, KIAA2012, FCRLA, CD79A, IL13, VNN1, KLRD1, CLEC5A, CLEC4D, AQP9, GPR84, TNIP3, PNOC, MS4A1, GJD3, GNA15, TNFSF8, SLAMF7, TNFRSF13B, IFI27, AIM2, LGALS2, IL1B

Column: mmc4.xlsx----gene
Genes (15): GNA15, SLC2A5, IL10, RHOH, GLIPR1, IL24, HOXA5, KIAA0408, IL2RA, GPR132, ADGRF5, SLC15A2, IL1R2, BATF, TNFSF8

Column: mmc4.xlsx---gene
Genes (21): IL18RAP, CD5L, IL1B, PRDM11, KIAA0408, IL24, IL1RN, PRR5L, EVPLL, MGAT5B, VWA3A, IL1R1, HHLA2, RXFP1, ADGRF5, TEK, FFAR2, CHRM1, TMEM150B, MYBPH, IL1R2
